Source: Rummagene, which extracts columns of genes from supplementary tables. Genes are given as human symbols even where the study used another organism, and not in the table's order.

Genes (155): AADAT, ACAD9, ACTA2, ACTL10, ADSL, AMN1, ANKRD36, APOL4, ARR3, ATP6V1A, B3GALT2, B3GALT5, B4GALT4, BOLA2B, BRINP2, BRMS1L, C3orf22, CALHM6, CCNE1, CDH13, CDK17, CDKN1A, CELA2A, CELA2B, CHID1, CHST15, CLTA, CMKLR2, CNOT2, CNOT7, CNPY3, CPNE8, CREM, CYB5R2, DACT1, DCAF4, ERCC8, EXOG, FAM177A1, FATE1, GALR2, GGNBP2, GGTLC1, GPAM, GPR45, GPT2, HARS1, HOMER2, HSF2BP, HYI, IMPA2, INPP1, IRGC, ITGB3, JADE3, KIAA1328, KLHL27, KLHL8, KPNA5, LARP4, LCN1, LENEP, LIMS3, LMO4, LMX1B, LPCAT2, LY6G6F, LYZL4, MAP1LC3B2, MAP4K5, MGAT5B, MICU1, MOS, MRPL24, MTERF1, MTHFSD, MTMR9, MYH13, NALCN, NBN, NDUFAB1, NOL10, NXN, NYX, OGG1, OR2C3, OR52A1, OSBPL6, PALD1, PAPSS1, PARP11, PHB1, PITPNM2, PITX2, PLA2G12A, PLK2, PNN, POU4F3, PPIE, PPP1R3B, PRICKLE3, PRMT6, PRTG, PSMD8, PSMD9, PSPN, QPCT, RAB21, RAB4A, RASL11A, RBL2, RMND5A, SCG5, SCRN1, SERTAD4, SIRT1, SLC12A2, SLC13A4, SLC35D4, SLC6A5, SNX22, SPX, SSTR5, ST3GAL5, SYP, TAF11, TANGO6, TBC1D22B, TDRD3, TEX13A, TFIP11, TLR6, TMEM17, TMEM41B, TMEM44, TRMT2B, TSPAN10, UPP1, USP49, VCX2, WAPL, WDHD1, XAF1, YKT6, ZNF197, ZNF222, ZNF350, ZNF354A, ZNF439, ZNF555, ZNF594, ZNF682, ZNF697, ZNF711, ZNF813
Column: ACEL-19-e13164-s003.csv--ACTIVE_IN_YOUNG
Caption: elevated relative to aged/geriatric, while 154 genes were specifically elevated in older hSSCs (Table **S1**)  Table S1  Click here for additional data file

Genes (138): ACLY, ACOT6, ADAMTS1, ADAMTS20, ALG12, AMER3, ANGPTL2, ARPIN, ATP9A, B3GALNT1, BTBD6, C1R, C22orf39, CAVIN1, CBLN3, CCDC197, CCN5, CCNE2, CDC50B, CDKN2C, CFAP69, CHST14, CIB3, CPO, CRYBA2, CRYGA, CT47A1, CT47A10, CT47A11, CT47A2, CT47A3, CT47A4, CT47A5, CT47A6, CT47A7, CT47A8, CT47A9, CYGB, DDX60L, DENND6B, DIO2, ESX1, FAM47A, FAM90A1, FAM9B, FJX1, FUT8, GALNT4, GALNT5, GIMAP2, GINS3, GPR37L1, GPR63, H2AC11, H2AJ, HAUS4, HLA-A, HOXD9, IGSF9B, IL36B, ILK, ING1, IRF2, KANK1, KCNK1, KIAA0825, KIF4A, KLC3, KRT83, LRIT1, MACF1, MAGI3, MPP4, MSN, MTUS1, MYF5, NAAA, NCOA2, NOVA1, NTN5, OR4D1, OR5P3, PAX4, PCP2, PDP2, PEX1, PGD, PLAGL1, PSMB1, PTBP2, PTH, QSOX1, RAB33B, RBM12B, RBM6, RETREG1, RPL3, RPS8, SERPINI1, SLC15A4, SLC16A4, SLC37A3, SLC4A5, SLC7A10, SLC9A9, SNX17, SPATA3, SPDYA, SPO11, ST6GALNAC6, STARD6, STMN2, STX18, SUMO4, TAC4, TBC1D21, TCTN2, THOC3, TMEM119, TMEM184A, TMEM239, TMEM266, TOMM7, TRIM6, TRIML1, TRPC7, TSPO2, UGCG, VIT, VPS9D1, ZC3H6, ZNF136, ZNF236, ZNF510, ZNF649, ZNF843, ZPBP, ZSCAN29
Column: ACEL-19-e13164-s003.csv--ACTIVE_IN_OLD
Caption: elevated relative to aged/geriatric, while 154 genes were specifically elevated in older hSSCs (Table **S1**)  Table S1  Click here for additional data file

Paper: PMC7370785
